Paper: PMC9424334
Gene lists read by software from the paper's tables and supplementary files (Rummagene). Names were converted to human gene symbols, whatever the organism studied; row order is not kept.

Column: bt-30-5-435.nxml--HDAC_enzyme_assay_IC
Caption: 3, 6, 9, 10 and 11 at a concentration as low as 30 nM (**Table 1**)  Effects of CKD-581 on HDAC enzymes. HDAC enzyme activity was determined by fluorescence based-enzymatic assaysClass IHDAC2HDAC3HDAC8Class IIaHDAC9HDAC11Class IIbHDAC10
Genes (6): HDAC10, HDAC11, HDAC9, HDAC8, HDAC3, HDAC2
